Paper: PMC8938861 (part 4 of 4)
Source: Rummagene, which extracts columns of genes from supplementary tables. Genes are given as human symbols even where the study used another organism, and not in the table's order.

Column: mmc8.xlsx-TableS3_DEGw1w0-Unnamed_30
Genes (784): EMILIN2, PNN, SSPN, CNKSR1, POU2AF1, ALDH1A1, ITM2B, C3, EAF2, HACL1, OTUD1, EXO1, HSPBP1, ADGRE2, CDC6, NCAPG, SNX10, ADPRH, TMEM87A, PLEKHB2, MMGT1, DPH3, SPRY3, VMA21, RNF2, PRXL2C, JUNB, DTL, VCPIP1, BORCS7, BUB1, MLF1, CALCOCO1, CAMLG, GNAI3, AP3S1, SNAPC2, HCAR3, CENPM, B3GNT5, H3C14, MYO1D, ARL5B, GNRH1, YJU2, CMTM4, ZNF593, SEL1L3, KIAA0232, NIPA2, EPS8, LUC7L3, IDH3B, LAMB3, HLA-DPA1, SOCS2, ITGA10, RRM2B, MPZ, EPB41L3, CENPF, FYTTD1, MID1IP1, GPRC5D, NAMPT, MAPRE1, AIFM2, ENPP2, TNFSF9, ZNF182, DTD1, ZFX, DNAAF1, SLC15A3, NBEA, CCRL2, ACP6, EML6, B3GNT2, APOLD1, PDP1, TRAM2, PPAN-P2RY11, DUSP1, HMOX1, JCHAIN, TRNT1, ZBTB32, RHOC, DEPDC1, GLDC, ARL4C, MEX3B, GPR65, SEC11C, DET1, SHOC2, SMIM7, ZNF224, ZNF626, STAT1, TNF, ANKRD23, GRAPL, OSGIN2, H3-3A, PTCD2, FLNA, ZNF169, TNFRSF1B, MZB1, RAP2B, ZNF622, HJURP, RAB2A, STK26, KCNIP2, ASPM, IPO4, NKX3-1, POLDIP3, IQGAP3, MB21D2, PLAAT2, EMC4, PTPRF, PNO1, CREM, CCDC71L, TYMS, LANCL2, ARAF, ACBD6, TNFRSF17, CCL4, TNFRSF13B, FBXO6, FZD1, ENPP3, G3BP2, CRIP3, ZNF425, PHACTR2, CDC42EP4, SPATS2, E2F7, MCM7, SIGLEC10, PYCR1, PTMS, HCN3, POLQ, SLC6A16, DENND5A, ASMTL, CCDC136, FUT8, PIGW, MAP3K8, CD44, KIF15, HYKK, SOX12, ZMYND15, C21orf58, ZNF445, LAMP5, SAMSN1, BCL2L2-PABPN1, VASP, SHCBP1, SZRD1, RABL2A, CLSPN, MRAS, LYSMD2, SLC25A32, ACYP1, FBN1, CD38, ARHGAP23, RNF13, DBF4B, RELB, EZH1, TROAP, LRRC32, CCNYL1, VCF2, HS6ST1, SDCBP, DNASE1L1, CHST2, IRF2BP2, ZNF717, ZNF669, MATK, SAMTOR, RGS1, GNB1, EMP3, PFDN1, QKI, EREG, ETS2, WFS1, SOCS1, RSKR, KRT5, BZW1, CXCL3, SYNE4, TOP6BL, KIF23, SUSD1, ARL8B, KLHL14, BACC1, SLC35B2, IRF3, RASD1, HMMR, GINS2, SDC1, PKMYT1, SLAMF1, KPNA4, BUB1B, TCN2, ABCB9, NEDD9, C5orf63, PLK2, PPFIA4, PPP1R3F, LAMP1, GLTP, ACSL3, SFXN2, PPP2CA, RAD51, CKAP2L, KIF20A, SLC16A14, RHOB, AFAP1L2, L3MBTL1, BID, FFAR2, HID1, CDCA5, TSHR, APOL6, MRPS25, SRGN, CDKN1C, SPC24, TUBA1C, CIT, H2BC9, KIF4A, IL1A, EIF4ENIF1, ZNF248, H3C2, PARM1, LST1, PTGER3, AZU1, B9D1, SLC3A2, YTHDF3, MACC1, SLC38A2, DLGAP5, TMEM143, MYO15A, TAF13, PTP4A3, ZNF606, MKI67, EXOC8, CYP51A1, DCAF4L1, ANLN, SP140, CCL3, NCOA3, BACH1, GCNA, MRRF, MAPKAPK3, BTN2A1, TK1, FCRL5, CALHM6, PUF60, ISY1, GNG2, TAS2R4, BTBD1, BTG2, IL3RA, ZNF605, CHMP2B, SCUBE1, TCP11L1, BHLHA15, MYBL2, RYBP, G0S2, CXCL1, PPP1CB, KHDC4, DGKA, PTP4A2, MYL6B, HERPUD2, HPRT1, RHOG, SH2B3, HECA, BRCA1, C15orf62, GTSE1, RASSF5, ADGRE5, GNG5, KIFC1, MARCO, NSD2, POLA2, SHISAL2A, MSN, TUBA1A, SLC7A6OS, KIF18B, CCR1, MIMS1, TBC1D3B, ESPL1, GNA15, ZWINT, CPNE5, RNF19B, HLA-DRA, CCDC150, PHLDA2, TRMT6, PHKA1, CASP2, ADGRE1, XKR6, LGR4, UGCG, PPP1R17, CENPA, GPR183, RNFT2, PIK3AP1, ARRDC5, PDCL, H3C7, PDE8B, STX11, CAV1, RIPK2, FAM156A, SECTM1, LYPD2, CFAP54, TIMD4, PTGS2, THAP2, RASGEF1B, DUSP5, NR4A3, CHRAC1, FNIP2, RILPL2, STXBP1, CCDC17, LPCAT2, KNL1, CAPN3, PTX3, LYN, EIF4G2, BCL2A1, IER5, SLC35G1, NEK2, ZNF215, SLC2A5, NUDT15, CHST7, PHLDA1, COMMD7, COXFA4L3, RASL11A, ALDH7A1, ABITRAM, CDCA3, C15orf40, CXCL2, TRMU, PRNP, BHLHE41, VAMP3, CRTC1, AREG, PLK1, CSNK1A1, ID2, DIPK2A, UHRF1, EFCAB7, ITM2C, LEAP2, MALT1, MOXD1, SPPL2A, HEXIM1, MAFB, HEXIM2, PMP22, SAT1, PSMD9, ADAM19, IL1B, ZNF594, IGLL5, CDC20, FMNL2, SERP1, MAVS, RAB5C, TMEM156, DNAJC17, SETD7, SERTAD1, ZDHHC20, PTGER4, TNFAIP6, KNDC1, CDIP1, GABRR2, GSDMB, GAS2L3, LAMA5, ATP1B1, CD83, CCDC32, RNH1, FBP1, SLCO5A1, ACOT9, SERPINA1, CHPF, KCNA2, DONSON, H4C14, ATP1B3, IL1RN, CKB, GNA13, CDCA8, STK17B, STAT3, CREBZF, SERPINB2, LYNX1, TMEM50A, H2BC14, RASGRP3, PSAP, OSM, SLC30A4-AS1, HIPK3, CYB561A3, MYLK4, TMED6, CHSY1, PCLAF, AURKB, H2AC16, RAPGEF5, NOL3, ATP1A3, ELMOD3, CPT1A, ZNF571, FOXM1, ZFAND5, POC1B-GALNT4, DAB2IP, TOP2A, TMEM9B, DGCR6L, EGLN1, MISO1, RAD54L, H1-5, XRN2, ANKRD46, STRC, UBL3, RFK, PGK1, C5AR1, ABHD5, RHEB, TARDBP, CMTM6, TMEM107, MS4A4A, NEFH, MYO1C, DBNDD2, CCDC86, FCAR, H2BC11, CARF, KLF11, PEA15, RCCD1, RRM2, LARP1B, ZNF397, ANXA5, DERL3, TRIP13, RHEBL1, PPOX, MARCHF5, DNAJB9, BATF3, SNX25, COMMD5, MED28, SDSL, BTF3L4, FAM120AOS, TNKS2, SLC16A6, C4orf46, LRRC25, TMEM265, CXCR4, NFS1, ARHGAP42, SMIM11, H3C8, E2F8, C6orf120, SYAP1, CDC45, NPC2, RTN4, TP73, OXSR1, C6orf163, TP63, AZIN1, RTL6, ZNF703, BAG5, SLC25A1, SNX12, TAMM41, HCST, LAPTM4A, NAPA, EHD4, BLOC1S6, PPM1J, ZNF235, H2AC14, RGS2, KAT5, MCRS1, ACTR2, CDC7, NAPEPLD, PPP2R1A, TAS2R3, PPP2R3C, KIF2C, FBXO10, RBKS, KNTC1, NAB2, INSIG1, CXCL16, PTPRC, CCNB2, WARS1, UBE2E3, ALDH1L2, PSMG4, CFP, GZMM, ZNF443, KLF5, CYB5R5, H3C12, EYA3, RAB33B, MSL2, RNPC3, NAA40, CCNA2, GCH1, PLEK, PRR13, NOTCH3, YRDC, CD55, TRMT10C, CNOT10, BIRC5, UQCC1, CEP55, MAGI3, ACAP2, ICAM4, IGF1, HES6, GPR84, RIC8A, CXCL8, ATP1A1, FCGR3A, ATF5, CCL4L2, PTBP3, SPATA2L, COL4A4, NFIL3, NEURL1, HSPA12A, ATP6AP2, MTMR6, CYTH3, SLC35F6, ING3, LPL, SLC35H1, MOB1A, VMO1, ETV7, FEM1B, H3C15, RPS16, ZDHHC1, SGK1, CTSG, IFI30, SNURF, CDC25A, MYD88, GCSAML, RRAGC, CCL3L3, SACK1F, C2orf69, FFAR3, DENND5B, NOTCH2, MANSC1, TBC1D30, SHPRH, VAMP1, LARS2, CEP128, YWHAZ, NUP93, ANKRD26, PIGL, CAMK1, SLC9A6, KCNN3, AVPI1, MAGT1, TRIP6, SLC17A9, SPINDOC, MICALL2, PNRC1, PNPLA8, ESCO2, BTN2A2, CHMP1B, HLA-DRB1, RNF139, CD58, LCP1, FBXO33, KIF11, RP2, PCDHGB7, RAC1, ZNF573, BLTP3B, PTTG2, ZNF684, CATSPER1, TFB1M, HELLS, FOLR2, PRKRA, CADM4, AHR, NUDT14, SOWAHC, ARF6, IL33R, NFKBIZ, TICRR, TNFRSF21, EFCAB8, VDAC2, PAK6, CYB561D2, CCNY, DYNC1LI1, ZNF267, TINF2, NT5DC2, CTSL, ANKRD37, CDT1, BMPR2, FCER1G, TPM3, SOD2, NAIF1, FTH1, SKA1, E2F6, TRIM28, MACROD1, OGT, DDX21, TIMP1, H4C9, GJB2, VPS26A, SUPT4H1, VRK2, CAPZA2, SLC2A6, PDLIM5, TSHZ1, MARCKS, NFKBIA, MTPN, PDIA5, ADAMTS14, CDCA2, PAAF1, LAMC1, H3C3, NUF2, PLEKHA6, TXNDC5, DUSP2, CYP4F22, RNF138, DND1, SELENOT, UBE2D3, TES, LOC102724971, PAM16, ATP6V0D1, MCM10, AP1S2, UBE2C, DIAPH3, TPX2, ZNF563, GNAQ, LRRC56

Column: mmc8.xlsx-Table_S5_DMPw1w0-Unnamed_44
Genes (2329): H4C6, TMEM102, HLX, NKTR, CCDC88C, DYNLT5, ZNF589, SMARCA5, NTMT1, DBX2, ZNF687, HEATR4, NBEA, CYRIA, RUSF1, PCDHB4, HLA-G, ASB18, ITPR2, JCAD, TTC24, ERICH6B, XYLT2, ABTB3, ERO1A, HACD2, FAM107B, PSMB2, ESPN, OR6V1, SEMA6A, KRTAP21-3, HLA-DQA2, RAB7A, UBL4A, HSPA1B, INTS6L, FAM53B, OAZ1, POLQ, ISL1, PAX5, CCDC146, TNFRSF10A, TBC1D12, GZMA, SDHD, PIK3C3, ZNF470, KCNA2, LEO1, ARHGDIG, NAXD, PPP1R15A, MEIS1, USP47, GLRX3, KIF5C, CAMSAP1, NPL, CDH4, NDUFAB1, CPSF2, ZNF22, DHRS13, MCPH1, GAL3ST3, RIF1, MUC21, NOL4L, RHOXF1, SYNGAP1, ITGAX, APOB, ACOT6, NANOS1, PUS7, EPOR, GHITM, SENP3, SRBD1, WBP4, ZNF780B, RPL39L, MMGT1, SLC17A9, RHOT2, GGNBP2, ZNF573, VSTM2A, SYNPR, RAF1, DOCK5, ARAP1, ARAF, GPR37, FAAH2, DPP10, MN1, BAZ1B, TENM4, RMND5B, PRR14L, C2CD5, OR10H3, EYA3, NKX2-2, ZNF142, BCAT1, SYT2, YIPF1, PIM2, CYRIB, GCNT2, DLX3, COLGALT2, NFE2L1, HCFC1, SMURF2, MICAL2, SLC6A3, CPSF3, NEUROD2, CHRNA4, PDK2, IMPG2, CAPN12, BAIAP2L1, DESI2, SNX19, TGFBR3, ODAD4, LANCL2, GRAMD1B, GALK1, PAX9, LHX5, LMF1, SLC16A8, VMP1, WDTC1, RAB3IL1, MTMR1, DLC1, ACSL1, SH2B3, ZNF215, CMIP, MYO15A, MARCHF1, RAB3GAP1, SORCS3, KCNT1, STX4, AIP, DNAJC11, NR2F6, CTPS1, APOLD1, DBT, SNTG2, MCRS1, PBX2, HADH, PACS1, PLP2, FEZF2, UTF1, NFIC, HOXD8, HIBADH, ANGEL2, TRADD, MANBA, NID2, ZNF81, FSTL4, SHISAL2A, SUSD3, EMP2, VGF, CCNH, AKAP8, MIGA1, TNFAIP3, ATP9A, SPINK13, PCYT2, TM2D1, NPTX1, SLC38A5, STAT5B, ALPK2, UNC13A, HFE, ZNF780A, ARHGAP24, FFAR3, PDE7B, TMSB4Y, PIK3CA, AGPAT5, GNA12, AOAH, ZNF48, SNRNP27, MEIG1, NKAIN2, EBF3, GXYLT2, GDPD5, ADAMTS2, SART3, VENTX, CRTAC1, MBNL3, OAT, CFAP53, SRGAP1, FURIN, UST, MAP2K1, GAREM1, CEP85, NSF, PDGFRA, MEX3A, AK8, ASPNAT, LRBA, SLC66A3, RSAD1, CLIC1, HEATR1, TRIO, DOCK6, DEFB136, GCM2, PITX1, DYRK1A, FNDC4, PSMD11, TUFM, UCP2, TSC22D1, CLEC4F, SLIT1, RAD18, GAB2, METTL24, ZNF790, ATP6AP2, MGST3, SGMS1, DNAJC10, CELF5, PLEKHF2, ARMH3, TUBA1C, TMEM245, RYBP, ADIPOR2, DNER, DGAT2L6, ZNF429, ALMS1, DUSP23, XKR6, LYZ, ZSWIM4, IGFN1, CLMB, ZNF608, MED12L, F13A1, COBL, MIPEP, HFM1, ZNF114, AFG1L, TIPIN, HMGB1, ABCG2, CHRM4, LPCAT1, FLG, YWHAG, COPG1, HSD17B8, GSG1L, IKZF5, NELFCD, TNFSF18, SETD1B, VIL1, KCNIP3, ADAM23, ZNF442, MATK, EREG, ARFGAP2, CD9, ZDHHC8, NUBPL, CACNB1, LHFPL4, SLC25A42, CACNG1, FAM120B, XRCC5, SCRG1, SMS, MED21, SOS1, DCUN1D2, B3GLCT, TEX12, ZNF236, CPN1, MAML3, GJA5, DHX35, PTPRG, ARID3B, DEGS2, TRPC3, CAMK1G, ACAT2, TMEM26, CNR2, PGS1, TSLIG3C, DNAJC13, NECAB2, PLS3, FZD9, VAMP3, MAML2, HLCS, BHLHE23, C3orf70, CCDC124, SFT2D1, KRCC1, PDGFC, COL26A1, EIF3D, CCR1, SERINC5, EPHB1, ZNF354A, PRRC2A, THBS2, RHOQ, KPNA3, FRYL, RNF168, ABRAXAS2, LAMB4, NOTCH4, KIFC1, GKN1, CEP135, OR6B1, CYSLTR1, UIMC1, OR10A6, POLR2C, RMDN1, TK2, DHX15, IGFBP5, MPV17L2, FAM234B, ARHGAP22, FAM78A, MAFK, CHCHD6, DCDC2, FRMD4A, DAB1, MTF1, ACTR6, FBRSL1, SYCP2, KATNA1, CXCL2, CUL1, FNDC1, RAB3A, MEDAG, CSTF2, GYG1, FA2H, TYW1, ORM2, ZC2HC1A, HCFC2, ZNF469, TNFAIP8, EMD, ABHD8, RANGAP1, WNT7B, FGF9, KIAA1217, MIA2, SSH3, PDXP, ROR2, AR, IBTK, RILPL1, SNRNP48, COX19, SLC9A3, TSPAN6, CLEC4G, FARS2, HTRA1, CCDC167, OTULIN, TAOK3, SIDT1, VAPB, CWC27, TMEM225, COL4A2, STK10, SH3BGRL2, LRRK1, PRPSAP2, MPP7, SLC9A1, PNP, OPRK1, CCSER1, RSPRY1, LSM10, COMMD8, WDR82, EIF5A2, MYDGF, KDM4C, ADAMTS12, CA5A, OR11H6, GPX3, TPX2, OR8U8, EXT1, APPL1, NUP160, ZNF770, TNKS, DOK5, KLF12, ZKSCAN4, TAF5, LGR4, COX18, INPP5A, CAV1, GRIN2D, ZNF165, HOXD11, BNC1, PRRC2C, RNF20, ANKRD35, CZIB, VARS1, PFDN1, IL1RAPL1, HSBP1, ANKH, NLRP6, ERCC5, HAPLN1, S1PR1, ANP32A, LMTK3, DUSP5, TUBB3, ITGA11, TTC9, OCA2, PCYT1B, DIP2C, LIX1, PYY, POLD3, ARHGAP10, OR2AG1, TMEM47, DDX39A, LYPD5, PDZD8, FBLL1, WDR75, IRS1, TBR1, GADL1, LRP3, PPP4C, AGO4, CABIN1, DSPP, MBOAT2, CARMIL1, PLCL2, CLOCK, ALPL, CARMIL2, MS4A4A, KIF26B, ANKMY2, CCL28, UCP1, RAB3C, ZNF516, RNF175, CAPN8, ARPC3, H2AC11, TNFRSF4, RBM33, LOXL4, POLH, PNRC1, GET1, SIRPD, SF3B3, KBTBD11, FAM167A, AADACL2, TFCP2, LAMP1, ZAP70, BATF, COMMD2, GORASP2, TMEM117, TRERF1, AP3S1, PGK1, NKX6-3, SUPT20HL2, NPAS2, ZFR, NMU, CFLAR, KIF1B, SNRPF, ENGASE, MYRF, ZNF787, PUM2, XAGE5, CMPK2, RAB11FIP3, NPHS2, MPHOSPH9, MSI2, KCMF1, MINDY3, PLK4, B3GALT4, TEFM, ZMAT1, FAH, SLC45A4, IQSEC1, ATXN2, STX6, HLA-DOA, CHST6, ODAD2, PURB, BNIP3L, SFT2D3, TMX4, ATF7IP, STK39, USP12, PIK3C2B, DCP1A, TAF4, MIB1, FGD4, TSPAN5, DDX10, NR2F1, FAM110C, CA2, G2E3, SLC12A5, PTAR1, INAFM1, VANGL1, COL5A1, NOS1, ZNF586, TSR2, BMF, HOXA4, NKD1, TPST1, ST6GALNAC5, CRH, FOXK2, SLC30A10, SATB1, F3, ASAP1, TLCD3B, PHGDH, NUDT10, HDAC4, MMP17, GLS, BCL2L15, JAML, RHOG, NKG7, S1PR2, PYCR2, MYLK4, PGD, ELL, TRPM1, PHLDB3, PLEKHO2, RNF169, SPIRE2, ENPP5, ITPKB, FOXD1, EDRF1, HOXD1, RPP21, OBSL1, PRSS33, ASCL1, MAN1C1, UBR4, FBXL12, CFAP92, TBX15, SLC6A18, MYG1, ZFP36L1, TFR2, GALNT9, KRI1, TRIM31, IL17RD, MAGEE1, ALOXE3, PITRM1, NEBL, COA7, NT5E, SMPD3, MYH3, TK1, GTF2A2, ADAR, UBE3A, PPP1R42, ZNF18, CEP72, COX6B2, RNF130, CCDC57, USP44, ADAM10, MED16, PLXDC1, RFLNA, ZNF584, CHCHD2, KIAA0825, COMMD4, REEP3, S100A8, TMEM263, MOB3A, TBC1D22A, NEMF, TMEM141, PCNX3, ZBTB7A, STX5, FER, CDK6, HEXIM1, TPPP, FAM222A, HSD17B3, IQGAP2, DMAC1, TTC21B, CIMIP1, CD81, TIPE3, RASL10B, ARHGAP12, DNAH2, CENPF, TPGS1, HECTD1, CSMD2, MST1R, ESRRG, AGBL1, ZNF423, PEX14, AP2A2, MYOM2, H1-3, BRWD3, SLIT2, FRG1, PABPC4L, OR8A1, SLC25A53, ITGB5, ZFP62, HLA-DOB, BRF1, MIER3, TBC1D4, RBFOX3, CCDC107, TMSB10, ARL4D, DOT1L, DHX37, NSUN2, RPS29, RABGAP1L, ENPEP, RTTN, SLC35F1, ZBTB3, IRX5, UBTD2, CDT1, ZCCHC2, SUPV3L1, CPXM1, DNASE2, TSPAN32, UBE4A, USP34, CYP20A1, LUC7L2, XKR7, SIAE, POU6F1, GMCL1, CGN, AMOTL2, CYBA, SIM1, GPR50, FABP4, FEM1B, DPPA3, NTN1, RFPL3, BTN3A2, TAS2R5, NME4, SPEG, GYS2, ZNF880, TOMM20L, TRPM2, MRPL48, PEX11G, NSMCE1, VWCE, CCDC15, THSD7A, CARM1, GHR, ATXN7L2, ZFAND6, TBC1D32, LRFN5, MORN1, CERS6, SAMD9L, UNC79, DNAJC12, CEP162, PCDH20, SLC25A24, TRHR, B3GNT2, TMEM18, KDM5B, DCBLD2, IVNS1ABP, MAPK8IP2, TMEM187, MPC1, PCGF3, RAB38, JPH3, LOXL1, KCNE2, PDGFB, ST6GALNAC1, WDR88, CDX2, THEM5, BMP2, S100P, RNF144A, CRIM1, SERPINF1, TXNRD1, DAAM1, NUAK1, PTGER2, OR2M7, MAST1, DRC1, NLK, LRRC8B, TMED10, RASGRF2, TRIR, TTBK1, DAPK2, GULP1, DPF3, RPUSD2, ALX4, PEAK1, ARID5B, LMCD1, NECTIN3, UCHL3, OLFM1, PRDM13, WBP2, VPS26C, SBSPON, ATP11B, ACTR8, CATSPER1, KCNH8, FRY, PIEZO1, XYLT1, RPH3AL, HCK, PFKP, SYNPO2, PPM1F, TAF9B, PCSK1, PCBP4, DAB2IP, ANKRD10, RAX, BCDIN3D, STRN, MRPL54, ACSS3, FAM217B, ZPLD1, TSNARE1, ADAMTS9, TMEM184A, EFNB1, ARX, RSPO1, FBXO30, ACTN4, GPR160, GPHB5, PCIF1, RASA2, GCLM, NLRP11, SETD4, SNU13, BMPR1B, STK38, ZNF530, CD164L2, TRNT1, FOXN3, ZFHX3, GRID1, ZNF257, ESR2, BAHCC1, IGSF8, CHURC1, SGK2, CKB, EEF1A2, KIF3C, TOMM7, RAB27B, ARHGEF26, STBD1, CFAP299, PITX3, C1QL2, SF3B2, TDRD9, LHX9, GRPR, CHD1L, TBC1D16, DLGAP2, COQ3, WDR86, ODC1, SLC17A7, SLC2A1, CDKL1, UPF1, TWIST1, MFAP1, CCK, HOXA9, GPAT4, KPNA2, ROS1, SPPL2A, NDUFS3, BMP3, OBI1, CDC34, PRR35, ANO1, EPS8, LRRC47, PPFIA3, DYNLT1, DDX46, PTCRA, SLC35D1, RAD52, TAT, CNOT8, SPMIP3, ANXA4, AHNAK, RAD21, ANKRD33B, CHCT1, NKX2-3, CD2AP, MON1B, GALNTL6, ANKRD30BL, CASP14, WDR19, PLD5, NAV3, SLC15A1, TRIP13, SNCAIP, FMN2, EXOC3L4, DOP1A, SIGLEC5, PTCH2, NEXMIF, RWDD2B, ILDR2, DLX2, BSX, HLA-E, SEMA4B, AGGF1, ARL9, NCBP1, SLC33A1, DPYSL4, DNAAF9, CPLX1, KNDC1, NOMO1, ACE, NTM, OOEP, RAB5A, TNRC6A, CETN3, MRPS9, MAP2K6, PPP1R35, HLA-DPA1, SMYD1, RFC1, ZBTB38, BCL6, SHROOM3, TXNDC11, FAM47E, MYO1D, CDX1, OLFM2, FOXO1, MACF1, SNX29, IQCH, PSMD7, RALA, CRYBG3, LYRM9, TMEM240, SP6, GIMAP4, NOS3, PPP1R14A, ARHGEF19, C20orf96, CLCN4, SELENOT, BRAF, ATR, FAM47C, DOCK1, C10orf95, DPYSL5, C1orf174, PGM2L1, KRT8, ZCWPW1, GGN, APEH, TOP6BL, ARID3A, OXR1, KLRG2, SIX3, FTL, MACC1, HCRTR1, GIPC2, EGR1, VPS37C, KRT6C, CCDC106, RIN3, DTD2, PPL, TNS3, WSCD1, NGFR, TOLLIP, RGCC, THRAP3, PPP1R1C, RIPOR2, GALNT2, PTPN11, SPATS2, PCK1, KDR, TCERG1L, MARCHF11, LAMTOR4, SCN8A, ATP10A, DPY19L3, OXT, NOSIP, MT1X, H4C4, PRKCQ, SLC9D1, NPFFR2, ASPSCR1, MAGI2, UQCC2, SHANK2, WASF3, ALDH1A3, TUBB, AKAP5, TANGO6, SDCBP2, LLGL1, DRC2, FOXK1, HSPB6, PEF1, KIF13B, RFXAP, SIN3B, ANK3, DDX60, METRNL, EFNA5, GSAP, SLC68A1, RND3, ANKRD11, CCDC28B, PIEZO2, SALL3, TAF8, GPR157, NR4A2, FCHSD2, SLC6A9, CNIH4, PLCH2, FKBP9, GRIP1, PCYT1A, CAVIN1, ANO4, PITHD1, FUNDC1, ZNF512, SP9, TOX, TRIM40, ENTPD7, USP22, FCRL5, USP40, ID3, SMIM3, ENPP6, FGD2, SEMA6B, AK7, SAMD4B, WDR36, ZNF292, KDSR, NCAN, SLX4IP, SHCBP1, EBI3, GPATCH1, SPIDR, DEFB128, PDCD6, ORMDL3, RADIL, PALS1, SLC30A3, MAP1LC3A, TMCO6, SETD7, LRP5, STK32C, PIK3R5, RLIG1, DNTTIP2, EMILIN3, SIPA1L2, NFATC2IP, NEUROG1, CC2D2B, PPP1R12C, SMYD2, SIT1, GLT1D1, MRC2, TMCO1, TTLL7, CNOT6L, ZNF559, AKAP12, CFHR5, SERTAD3, ARGLU1, ZFP36L2, RAB19, C9orf40, SMUG1, ZNF783, A2ML1, GPR176, ZDHHC19, PDE4A, GJA1, PIK3CD, STAB1, SACK1D, FRS3, POLA2, TCAF1, CDC5L, PIGK, FBLN5, GALNT7, STARD10, RSPH1, ZFYVE21, RAB12, SPATA21, ADGRL3, YIPF6, RBM5, ETHE1, CLNS1A, BRF2, SFRP2, SH3GLB1, NUDCD3, KL, HLA-DQB2, HOXB4, KIAA0930, MAPK15, GABRA6, RGMB, SERINC2, PTPN9, MLEC, CFAP90, CYP1B1, EXOC4, DIPK2A, ANKRD16, FTH1, MAP7D3, AOPEP, GRK2, ARHGEF10, USP29, INTU, GREM1, GATD1, SAMD3, BTBD17, GPR68, TIMM44, ZNF251, BOLA1, JMJD6, ZNF521, SCRT2, BRD3, PEAK3, CNTD1, OXA1L, ALKBH4, ZNF311, HEY2, PRDM12, PIAS1, RSF1, SYDE1, STMN3, HAL, USHBP1, TBX2, ANAPC15, RASA3, CLIP3, MGMT, SOX14, MTREX, WRAP73, IFFO2, PSMD2, OVOL1, EIF3E, HSPA2, CPEB4, BIRC2, FBXO10, PM20D2, COL24A1, LTV1, CLEC3A, MCMBP, RIPOR1, PCBP1, PCDHB10, HIC1, SYT7, COMP, ZRANB1, ZNF630, RNF150, SLC9A7, IFITM1, EIF2AK4, CTXN1, MED17, CXXC4, VAX2, KLF5, DOCK8, KCNK6, RGS17, CEP128, UTP23, CCDC6, FUBP1, AGRN, SLITRK3, HPF1, MIER2, TBC1D9, IL17REL, MRPS27, IRS4, ZC3H7A, CD300E, JAG1, SLC45A1, ANP32B, ZNF628, PRXL2A, AOX1, UTRN, TRIM58, ANOS1, SLC26A2, SSRP1, ERICH1, PLEKHA1, FAM135B, DOC2B, CACNA2D3, HCN2, ZAR1, ATG16L2, PI4K2B, DOCK11, PCDH17, MAP1B, TECPR1, ISM1, OR6T1, NAALADL2, KIF6, E2F1, CPAP, TNXB, FNBP1, SPX, OTC, NADSYN1, ANO8, ETV6, EDIL3, ADGRB1, LYSMD3, POM121L2, NRM, ADGRD1, TMEM233, SNTB1, SERTM1, ZSWIM6, MIDEAS, NUBP2, GAN, LMNB2, CPQ, DUSP9, CIPC, TNFRSF8, FYN, PRICKLE1, DEDD2, DNAH10, SCNN1A, PGGT1B, SMDT1, HEYL, KIAA1549L, RAI2, GBF1, RALGPS1, EGFL8, STAP1, PROX1, TMEM273, CYSLTR2, ADHFE1, BAIAP3, LPAR5, ZCCHC14, TAF7L, FUT9, SLC60A1, AMFR, RNF111, TNFSF9, CCDC85C, BASP1, PALD1, DCAF1, TM7SF3, RPAP1, ALX1, MRTFB, FAM53A, NOL10, ZBTB9, ANKRD30A, DEMA1, EXD3, NWD2, ST3GAL2, C1orf35, LGI3, HPCAL4, SERF2, CLYBL, PDIA6, DPYS, TGFB3, DOK4, CLDN3, GLB1L2, CSF1R, FILIP1, RNF26, ZNF623, LMTK1, MAGEB16, IMMP2L, ANKLE2, CWH43, GIMAP8, AMER1, KDM3B, FOXG1, CNGB1, CCDC152, GPM6B, CAPN6, PHOX2B, MTRF1, GIMAP5, ZHX2, PRKCG, APOBR, TG, TUSC2, GOLGA7B, DPT, LSM2, GRIN2B, PANX1, SLAMF7, ILF2, SLC35B2, MRPS23, SYNDIG1L, TMPRSS12, TANC2, SH3BP5, INPP5B, AURKB, MECOM, GK5, FBXO47, TSPAN18, ALDH3B2, SNAPIN, JAK1, VSTM2L, PHF2, PAPLN, SSU72, ICAM5, ULK1, DAW1, PPP1R3C, UVSSA, STX17, ACCSL, NXPH1, GPR180, JAM3, RGS6, CUBN, AARS2, CAMKMT, IFRD2, SLC18A2, MACROD1, THAP12, HMGN5, C5AR2, MRPL23, STAT4, RPS6, ZNF175, IFT140, PDZD2, STOX2, RPA1, ZCCHC4, CCND1, GLIS2, CACNA2D1, GP5, IFNL1, ARL4C, FAT3, TTLL8, TBXT, ADAP1, RAB22A, UNC5C, VGLL4, SEC31B, DIAPH3, GRID2, CCDC61, DENND4B, RRAGA, SRSF8, CTCF, ZNF91, HECW2, CXCR4, HIGD1B, ODF1, MRPL16, SCN9A, BTNL2, VPS52, RNF181, PSTPIP2, EXOC6B, CHGB, FAM20C, HDIP1, DDX21, ARHGAP31, RASSF4, TAF7, CCSAP, IMPACT, SKI, TMEM65, GATB, IL27, TNFSF15, NBEAL2, TMEM52, MICALL2, KIF11, NDUFS8, SERPINB11, LRCH2, KRTAP3-2, SPMIP4, ZIC3, RNASEH1, ZFYVE28, TMCC2, ZNF324, NUDT5, ARRDC2, SEC14L5, CYLC2, FAT1, TRIM27, MAP3K5, CD19, IMMP1L, LIMK2, ASXL2, ARL15, EP400, IPO4, PHLDA3, FOXA1, OLIG3, VPS33B, LMBR1L, LNX1, NPLOC4, MCCC1, TOP3A, APEX2, SPAG17, VAT1L, CYB5R2, IGSF21, PLXND1, SDHA, FAM86B2, FBLIM1, LRRFIP1, MAVS, NINL, CFAP74, RAD51AP2, PELP1, DAPK1, UBE2G1, CTNNBL1, ASF1B, OR13F1, PAQR8, USP32, SYTL1, AMMECR1, CD93, METAP1D, XRCC1, PLEKHS1, SPON1, RUVBL1, HBM, ATP5ME, MTA1, VAX1, SUSD6, MMRN2, TBKBP1, KRT24, UNC5A, TCF25, TEX9, EPHA1, AJUBA, CDX4, LAMTOR5, MYL2, PIK3C2A, SORL1, CABLES2, SF3B6, TMEM184C, CELSR3, WDR27, LETM1, FAR1, STK3, RTN4IP1, ZNF782, MTMR6, FBN2, LPIN1, IFNG, SET, NOD1, DTX1, EZH1, TRAM2, S100Z, PLK2, NAP1L2, GPR135, MKLN1, SNN, SOX17, PLXNC1, CD40LG, FAM180A, RBBP9, USP13, FOXN2, STARD7, SLC16A5, PPIF, LOC391322, STING1, RASL12, PYROXD1, NHLH2, NOL4, ATP1B2, ARHGDIB, CLTC, MUC6, SEC22B, KHDC1, RAPGEF5, SCN4A, EPRS1, XCL2, OR10Z1, PIP5K1C, WASHC2A, TSBP1, ALKBH5, C1orf87, FKBPL, PTGES3, PARP16, PCDHB6, QTGAL, CD302, DMRTA2, CACNA1E, UGGT2, NLRC5, DGCR8, SNIP1, GATAD2A, CACNB3, WIF1, SLC19A2, ZNF202, ZNF778, ESAM, RTF1, FBXL7, RILP, MEF2D, IL2RB, MB21D2, NUP62CL, PRKCI, CLPTM1L, IL22, SETX, MAP3K14, NECAB1, SGTB, MYO1H, IRS2, KBTBD6, PIM1, A4GALT, LAMC1, MAP3K1, PLPP4, IL12B, TCP11L2, CHST10, COPS4, IRF8, FERMT1, PPM1H, MYO10, KATNB1, PHLDA2, STYK1, PANK4, NLGN1, STK33, PROCR, CD84, XRCC2, ST3GAL6, ALCAM, EVX2, NMT2, SND1, EXOC2, B4GALNT3, C11orf91, C1orf146, LASP1, OR52E8, CHMP4B, GTPBP1, GRPEL2, TOM1L1, RSPO2, ATXN7L1, WDR73, ZNF221, ATG2A, GLS2, RYR2, BMPR1A, CPEB1, MYH1, SIRT4, WDR72, NOTCH3, PKD1L1, MLLT6, LGALS1, SDAD1, COX10, MKX, JARID2, NALF2, ARL8B, TENT5A, SIPA1L1, DOCK4, NAGS, GAK, CCDC141, MEFV, TMEM223, MESD, SACK1B, PIGV, TLL2, CDC42EP3, SASH1, HHEX, RNASET2, ADAMTS16, PELI1, NR2C2AP, GALNT18, ZNF461, ACTR3, PCDHB1, TRIM2, SDK1, FOXC2, GNMT, RCN3, DNAJC18, NKX6-2, STK35, GCFC2, BMS1, ADAMTS17, ZNF140, PTP4A1, RPL26, CUL3, TRPM5, TAF4B, TRIM47, ZNF592, ARAP3, TRAPPC12, FSCN1, ARHGEF6, SCMH1, PADI4, POLM, LSG1, CAMTA1, WAPL, ADORA2B, RDH14, SARM1, TMEM220, TTC22, HP1BP3, E2F7, AGO1, PTPN21, TMEM88, SERPINA3, MSX2, IL38, SPATA31H1, ATRNL1, PDX1, DCAF4L1, TMEM170B, TOP3B, MTHFD1L, PRRT3, ZMYND10, S100A10, PDZRN3, TOP2A, TCF3, PCNT, RSAD2, UBE3D, YIPF4, RHEB, RPS6KA3, TRAPPC8, TXNL4A, TMEM229B, SUFU, RNPC3, BDNF, RAB6B, DNAJB6, SLFN5, GRK5, CHD9, RFLNB, DYNC1H1, PIK3R6, RTL1, GNA11, NSMCE2, TM4SF4, ZCCHC8, SIK2, GRAMD4, LTN1, RPS6KA2, BRCA2, KIF3B, BICC1, NME6, CA5B, ITPKA, PRXL2C, SPRR1A, EEIG1, PCYOX1, DZIP1L, DOCK7, PIAS4, HLA-DPB1, ZC3HAV1L, ECHS1, PI15, SLC22A3, RPRM, SPTSSA, OR10G2, SUPT4H1, SPATA2L, BRINP2, NELFA, H4C16, CILP2, CNTN4, HMX3, PSMC1, OSBP2, GREB1L, RPL29, MBD3, MESP1, GPD1L, UBR3, INO80, CD6, ELFN1, RAI1, GABRD, ATL3, AVPR1B, ZNF738, ZNF282, KCNJ6, NOP14, RNF213, LDOC1, PHKA2, SRCIN1, RGS10, SLC9A8, ADAMTS18, USP11, GATA6, SLX9, EXTL3, ARHGAP45, ZBED4, AHNAK2, AK3, HEPACAM, LRIG1, SRSF4, RAB13, ZNF433, KRT28, ZNF691, CYC1, CFAP43, HOXB13, HTN3, TPBG, AXIN2, ERCC6, ZIC1, MMRN1, CHST5, CREB5, SLC35D3, STK40, LYSMD4, KCNJ12, SACK1H, DDX5, TRIL, IQSEC2, HPS3, MT1A, OR14J1, SLC25A32, TLCD2, FRMPD4, RUNX1, PXDN, EPHB4, SLC34A1, TUT7, HOXA5, ZNF449, PXK, RGS2, PLS1, PCBD2, SCGB3A1, SMCO4, TSGA13, VPS39, HNRNPH1, ZSWIM5, TMEM43, PPFIBP2, TEAD3, MITF, AFF1, FARP2, ASB8, EPC2, RPS27L, NTNG2, SP4, DCAF5, DDN, RAD54B, FCGBP, GNAI3, SSH1, TM9SF2, TCEANC, SLC39A1, ARID5A, NISCH, GPC6, SOX13, MANF, BRD1, CCDC47, COL9A3, ZNF827, RPS5, BCORL1, PPIA, FAM50B, POLR2E, OOSP2, SLC11A2, AIRIM, AVPI1, IHH, ZNF829, TLR2, CYP2U1, ADGRA1, BMPER, ZIC2, PRR23B, SLC35E2B, PRIM1, CARD11, OR2B11, TTYH3, KCNK9, ROCK1, UBASH3B, CPNE8, RRM2, LARP4B, PPARGC1B, UBE2O, IREB2, WNT7A, CCDC102A, H1-5, PROSER2, FAM43A, GLB1L3, CDC42EP1, SYCN, KRTAP23-1, TTC4, RNF157, CLIC4, NEIL3, LLPH, APC, GNAQ, GRIK3, RP2, TBL3, VWA3B, TRIM29, RFTN1, CHST7, CYGB, COQ10B, TBC1D23, PPM1L, ZMAT2, ID2, C18orf54, TMEM168, CEP164, USP54, SH3BP2, HS3ST6, KIF24, FOXP1, NDUFS7, MYRIP, XRN2, CLN8, SECISBP2L, TRPM4, TBL1XR1, OPCML, TMLHE, RNF217, DRC5, IL18R1, CTU1, EFCAB14, ZMIZ1, RAB15, ALDH2, GLI3, ECSCR, ANKRD34C, IGF1R, TXNDC9, TEX2, RIMS1, PDXK, JAKMIP3, SLC27A3, EPB41L5, GATA5, PRDM8, TSPAN2, HSPG2, TSC22D2, ARHGAP33, FOXJ3, CRYZL1, ZC3H3, AKR1E2, TEX30, PCSK9, EPC1, DNAAF3, NDUFS5, COA1, HOXD3, ZFHX4, C20orf141, ANGPT1, DOCK10, ADARB2, LY6G5C, IGFBP7, RSBN1L, R3HDM4, LIMD1, SNED1, CHRNB3, GRIK4, ABHD5, LMO4, RPA3, ROBO3, NAPA, MDGA1, ATP6V1B2, PRR18, RPL22, CCSER2, ZFP3, ZNF253, NEGR1, TBK1, PTPN4, HLA-DMA, SPOCD1, TAB3, ELOVL5, NAMPT, EMC3, CREB3L2, DNAJC15, TNFAIP2, RNF215, CDH15, ZNF823, C1orf21, JTB, KDM6A, SULT1E1, SMG9, ZNF354B, COL23A1, ZNF532, NPTX2, SNX24, OR10J5, TARBP1, SHH, PRKCA, MAST3, GPRC5C, ABCA13, ZC3H12D, LRP6, CHST11, FAM174B, NDUFA1, EPHB6, THAP4, DNAJC22, ELF5, REV3L, PPP3CC, ACVR2A, EPHA4, SHQ1, TLX1, FBXO48, IL36G, JPH1, DVL3, COXFA4, B4GALT1, RASGEF1B, ANKRD23, PTPRE, PRKCZ, IRX1, SIN3A, SORCS2, TP53RK, EAF1, PEBP1, SAYSD1, H4C11, AHCTF1, XXYLT1, FZD1, NXN, CYP26B1, APOBEC3G, CLN6, GADD45GIP1, KLF13, BIN3, STN1, PDHA1, MOSPD3, TPCN2, C3orf49, NOL7, CDC42BPB, PRPF6, IFNGR1, SLC22A9, CASR, ACOT4, PDE1C, TRAM1L1, ESPNL, TBCD, TTC28, COPS9, DNA2, LOC728392, SNX22, TIGIT, ZNF500, ZNF275, TMEM184B, HCRTR2, ZNRF1, UGCG, GMDS, PFKFB3, CWF19L1, OR10AG1, RBM14, WNT3A, ZNF804B, MYL11, KAT6B, MCF2, PARD3, USP7, DLK1, C2orf68, FMNL2, HNRNPA0, PIWIL4, ZNRF3, NUDT12, ZNF879, NUP153, FAM117A, SGPP2, PDZD4, ITPR3, ANXA5, SEC24D, MIS12, RAB40A, RAMAC, RICTOR, POLR3E, NEDD9, CIB2, PCNX1, PIGL, PCM1, ABCB6, KLHDC4, SACM1L, PLEKHF1, CCDC12, LAMA5, LEFTY2, SFMBT2, LY6G6C, UBE3C, TEC
